Paper: PMC10764307
Source: Rummagene, which extracts columns of genes from supplementary tables. Genes are given as human symbols even where the study used another organism, and not in the table's order.

Column: 42003_2023_5727_MOESM4_ESM.xlsx-S2c_C4-2_CBS_mRNA_3_Days-Well_Position
Caption: Supplementary Data
Genes (11): ATP5PF, F10, F11, F12, F5, F7, F8, F9, H1-0, HMX1, HSPB8

Column: 42003_2023_5727_MOESM4_ESM.xlsx-S7b_C4-2_Cysteine_Depri_CBS-Well_Position
Caption: Supplementary Data
Genes (21): ACKR2, ARHGEF15, ATP5PF, C12orf57, C2, C3, C4A, C5, C6, C7, C9, DIO2, DIO3, ELSPBP1, F2, F3, F5, F7, F8, MAB21L3, UBA7
